Paper: PMC4996857
Gene lists read by software from the paper's tables and supplementary files (Rummagene). Names were converted to human gene symbols, whatever the organism studied; row order is not kept.

Column: mmc7.xlsx-Sheet1-Table_S6_Summary_of_log_fold_changes_in_human
Caption: Supplementary Table S6
Genes (261): ASB11 UQCRB IDH2 CHCHD10 MYL2 COX4I1 CCNG1 ACOT13 BAG3 EEF1A2 TMEM65 ACAA2 NNT GSTM1 ATP5MG ATP5F1C UQCRQ ACAT1 OGDH HIBADH MDH1 NRAP HADH TNNC1 NDUFA5 SUCLA2 GSN ECH1 MYH6 ATP5F1D MGP COX6A2 DMPK COQ10A FYCO1 TECRL MRPL42 TXLNB ATP5PD CYC1 LRRC10 OBSCN SGCA PYGB ETFA FABP3 SRL NDUFS4 COXFA4 NDUFB9 CTSD OXCT1 MYOZ2 ATP5MK HSDL2 CKM EMC2 CSRP3 S100A1 SELENOP NDUFA3 NDUFA13 PDK4 SERPING1 TCAP LRRC2 CLIC5 EPHX2 DSP MPC2 NDUFS8 MYBPC3 CMYA5 MB FAM174B NDUFA9 NDUFB10 HJV MAP1LC3B ENO3 NDUFV3 PDE4DIP HADHB TPM1 CASQ2 PTGDS IGFBP7 COX7B TUBA4A RCAN2 TNNT2 IFNGR2 CAT HERPUD1 IVD B2M COX5B IL10RB NDUFA10 UQCRH PRDX3 NDUFS2 ACTN2 SDHA FBXO40 TXNIP DLAT CKMT2 NDUFS3 NDUFA6 HRC CPT2 ABLIM1 UQCR11 NDUFB5 NDUFC1 VDAC1 SDHB DECR1 COX6B1 NCEH1 GOT2 CHCHD3 ACADVL MPC1 GLUL ATP5PB ATP5F1B ATP1A2 DES IDH3G ALDH6A1 COX5A TNNI3 NDUFV2 FUCA2 NFIX NDUFS1 RYR2 ETFDH HADHA ATP5MC1 GPAM ACTC1 ECI1 LMOD2 CHRM2 ZBTB20 CISD1 KCNIP2 ASB15 UQCRFS1 FTH1 CORO6 ACSS1 CD36 FXYD1 ART3 NDUFB6 NDUFS7 MYL12A SPARCL1 LPL IDH3B PFKM COQ8A LDHB MFN2 TLE5 GOT1 HSPB8 CYCS ABCC9 ACSL1 ETFB MGST3 HSPB7 NME2 PINK1 SMPD1 NDUFA8 ATP5PF NDUFB11 MYL3 DST HSPB6 MCEE NDUFA1 PLN AQP1 NIPSNAP2 COX6C ATP2A2 IFITM3 GAPDH MYOM1 SQSTM1 SORBS1 JAM2 RGS5 TRIM54 NDRG2 PSAP FHL2 ADHFE1 FABP4 UQCRC1 TTN TNS1 SOD2 DCN SLC25A12 IDH3A CST3 MAP1LC3A BSG NDUFV1 POPDC2 ACADM MFN1 SH3GLB1 PDHA1 RPL3L CS ADPRHL1 MYZAP CRAT VLDLR MDH2 SRGN COX7A1 CRIP2 AK1 LPIN1 PRDX5 COQ9 PYGM UQCRC2 SLC25A11 ATP5MC3 ACAD11 CAV1 CRYAB NAMPT SGCG MYOM2 TMEM182 CHPT1 ALDOA FNDC5 TACC2 GSTK1 CORIN XIRP2 NDUFA12 TECR ATP5MF PHYH ACO2 CLIP4 ECHS1

Column: mmc7.xlsx-Sheet1-Unnamed_2
Caption: Supplementary Table S6
Genes (316): SEC11A H2AC15 HK1 OSTC IGF2 PDK3 LRRC59 NT5DC2 CSRP2 PGK1 MEST TUBA1A CCT5 RPL11 MAGOH P4HB ACTB SERPINH1 SNRPE YWHAQ PHPT1 YWHAB CASQ1 CDK1 NPPA NEDD8 CBX3 ACTN4 SMC4 LGALS1 RRM1 MAGED1 HSP90B1 HNRNPL RPL6 AHSP EEF2 RPS5 PPIC COX8A FABP5 PGAM1 RPS4X RRM2 BEX3 CCT7 RPS26 HNRNPK RPL13A CNBP DPYSL3 CKS1B F2R PLAGL1 MCM3 H1-5 TUBB4B RPL35 TCEAL9 TBCA RPLP2 SYNPO2L RPS7 HNRNPA0 PA2G4 TMSB10 GRB10 RPL8 HNRNPF ARMCX2 CCT8 YWHAH RPL3 RCN1 KLHL13 FYRD1 FSCN1 DDX39B ERH DLK1 PABPC1 SOX4 CNN3 BTG1 PTBP1 ANXA2 RPL7 EIF3F HSPD1 XPO1 NME1 EIF3E NONO HMGN1 SSR3 HINT1 MCM5 CKB LBR RPS29 PCBP2 CNN1 IGF2R MDK TRIM28 PAM PRMT1 COL3A1 DEK ITM2A COX6A1 CKS2 CSRP1 ELOVL5 IGFBP4 MAGED2 NACA FAU HNRNPU CDKN1C SERP1 CCT2 EEF1G RPS23 MTCH1 RPL18A STMN1 IGFBP5 MARCKSL1 PCNA NPM1 NREP CDC20 ABRACL CCND2 RPL4 ARF4 PLP2 RBP1 MFAP2 YWHAE TUBA1B H1-1 RANBP1 RPS3 ARF1 MATR3 RPL7A PABPN1 HNRNPAB EWSR1 ILK FSTL1 FN1 RPL10A PCBP1 RNPS1 DDOST CDCA8 HSP90AA1 RPS9 ENO1 CALR TPI1 CAPZA1 AKR1A1 HMGA2 RPS28 SPCS1 SUMO2 H2BC14 SLC2A1 SRSF1 H2AZ1 ARHGDIA PDLIM3 NUCKS1 DPYSL2 MAPK1IP1L RPLP0 TBX20 CNN2 RBMXL1 CLIC1 RACK1 ID2 ACTA2 RPL19 TUBB2B CBX5 EEF1A1 MORF4L2 POSTN SMC2 EIF5A CDC42 RPL27 LDHA SRSF6 BZW1 RPS18 MARCKS ATXN10 MCM2 COL1A1 MYL4 GPX3 SERBP1 SSRP1 EEF1B2 HMGB2 SNRPG UBE2C MCM6 RPS19 KLHDC3 PDIA6 ANP32B AHCY SAE1 HNRNPA2B1 CDH11 PAICS NEDD4 UBA1 PEBP1 RPL18 SRM SSR2 SNX17 COL1A2 HNRNPM NDN DYNLL1 PTN PEG3 MAD2L1 PRELID1 RPS14 CALU EIF4H SPARC H2BC9 PPIB MRFAP1 BEX4 EIF3I GPX1 DDR1 OAZ1 TPM4 NUDT4 SLC16A3 VIM HDAC1 ANP32E TMSB4X SNRPD2 TCEAL8 RBM8A CCND3 TAGLN BEX1 CFL1 SLC25A37 PPP1CA MYH10 CCNB2 PFN1 TMEM176B FKBP9 CDK4 RBBP7 EIF4A1 GNB1 SRSF3 TOP2A PRDX2 FAM162A TCP1 SLC4A1 GPC3 YWHAZ MYL9 ALAS2 CCNA2 KPNA2 JPT1 MYH7 PPP1R14B CCT6A MKI67 RPS10 RPSA RPL38 MYL7 DSTN ARL6IP1 FKBP1A ACTR3 MIF SUB1 EIF4EBP1 ACTG1 CSE1L PTMA IPO5 NPR3 ITM2C HSP90AB1 RPS11 VCAN DDB1 RPL22 DHX15 TSPAN6
